Paper: PMC11543258
Source: Rummagene, which extracts columns of genes from supplementary tables. Genes are given as human symbols even where the study used another organism, and not in the table's order.

Column: jgo-35-e102-s001.xls-jgo-35-e102-s001-Table_S1_Difference_in_gene_alterations_between_lymph_node-positive_and_-negative_patients
Genes (18): BRCA2 JAK2 MDM4 SOX2 BCL2L1 PTEN U2AF1 CD274 ERBB2 PIK3CB PIK3CA MYC MCL1 RB1 RICTOR EGFR MLH1 ZMAT3
